Paper: PMC5116569
Gene lists read by software from the paper's tables and supplementary files (Rummagene). Names were converted to human gene symbols, whatever the organism studied; row order is not kept.

Column: fonc-06-00237.nxml--Known_gene_nearby_gene
Caption: Tables **4**  Interactions between herbicides and SNPs with prostate cancer risk (p < 0.01)GeneSRD5A1ESR1Affected hormoneSHBGDHEAS
Genes (8): CYP19A1, CYP2C9, EIF4A1, FTO, HACE1, SHBG, SLCO1B1, SULT2A1

Column: Table_2.XLS-SNP_main_effect-target_genes
Caption: Click here for additional data file
Genes (60): AKR1C1, AKR1C2, AKR1C3, AKR1C4, AKR1D1, AR, COMT, CYP11A1, CYP11B1, CYP11B2, CYP17A1, CYP19A1, CYP1A1, CYP1A2, CYP1B1, CYP24A1, CYP27B1, CYP2B6, CYP2C9, CYP2D6, CYP2E1, CYP3A4, CYP3A43, CYP3A5, CYP7A1, CYP7B1, EIF4A1, ESR1, ESR2, FTO, GSTP1, HACE1, HSD11B1, HSD17B1, HSD17B2, HSD17B3, HSD17B4, HSD3B1, HSD3B2, NCOA3, SHBG, SRD5A1, SRD5A2, SST, STAR, SULF2, SULT1A1, SULT1A2, SULT1B1, SULT1E1, SULT2A1, SULT2B1, TP53, UGT1A8, UGT2A1, UGT2A3, UGT2B10, UGT2B11, UGT2B4, UGT2B7

Column: Table_2.XLS-SNP_main_effect-gene_for_systematic
Caption: Click here for additional data file
Genes (65): AKR1C1, AKR1C2, AKR1C3, AKR1C4, AKR1D1, AR, ARVCF, CCDC33, CD68, COASY, COMT, CYP11A1, CYP19A1, CYP1A1, CYP1A2, CYP1B1, CYP27B1, CYP2A7, CYP2B6, CYP2C9, CYP2D6, CYP2E1, CYP3A4, CYP3A5, CYP7A1, CYP7B1, ESR1, ESR2, FSD1L, FTO, GCKR, GSTP1, HACE1, HSD11B1, HSD17B1, HSD3B1, HSD3B2, LSM1, NAGLU, NCOA3, NFIA, NSUN2, RMDN2, SACK1E, SAT2, SHBG, SLCO1B1, SRD5A1, SRD5A2, SST, STAR, SULF2, SULT2A1, SYNE2, TNFSF13, TP53, TSFM, TXNRD2, UGT1A1, UGT1A8, UGT1A9, UGT2A1, UGT2A3, UGT2B4, UGT2B7
